Gene lists read by software from the paper's tables and supplementary files (Rummagene). Names were converted to human gene symbols, whatever the organism studied; row order is not kept.

Genes (13): ABCA3, DKC1, KIF15, NAF1, PARN, RTEL1, SFTPA1, SFTPA2, SFTPC, SPDL1, TERT, TINF2, ZCCHC8
Column: 41431_2024_Article_1772.nxml-Table_1-Gene

Genes (6): NAF1, RTEL1, SFTPA2, SPDL1, TERT, TINF2
Column: 41431_2024_Article_1772.nxml-Table_2-Gene

Genes (233): ACD, ACTL6A, ACTR8, ACTRT3, ACYP1, ACYP2, AKAP13, AP3B1, APEX1, ARHGDIG, ATM, ATP11A, ATP8B4, ATR, ATRX, AURKB, BANP, BCL2L15, BLM, BRCA2, CARMIL1, CCNE1, CCNE2, CCT2, CCT3, CCT4, CCT5, CCT6A, CCT7, CCT8, CDKN1A, CLEC18C, CNOT12, CRHR1, CSF2RA, CSF2RB, CSNK2A2, CTC1, CTNNB1, CXCL8, CXCR4, CXXC5, DCAF4, DCLRE1A, DCLRE1B, DCLRE1C, DCP2, DEPTOR, DHX36, DNA2, DNAJB4, DPP9, DSP, ECM1, EID3, ELMOD2, ERCC1, ERCC4, EXO1, EXOSC10, FAM111B, FAM13A, FARSA, FARSB, FBN1, FBXO4, FEN1, FLCN, FUT6, GAB3, GAR1, GATA2, GBA1, GIPC2, GLA, GMEB2, GNL3, GNL3L, GPR157, HDAC8, HECTD2, HLA-DPB1, HMBOX1, HNRNPA1, HNRNPA2B1, HNRNPC, HNRNPD, HNRNPU, HPS1, HPS3, HPS4, HSP90AA1, HSP90AB1, HSPA1A, HUS1, HUS1B, IL1RN, INO80, INO80D, INO80E, ITGA3, IVD, KANSL1, KBTBD7, MAD1L1, MAD2L2, MAP2K7, MAP3K4, MAPK1, MAPK15, MAPK3, MAPKAPK5, MARS1, MCRS1, MDGA2, MOB1B, MOB2, MPHOSPH6, MUC5B, MYC, NABP2, NAT10, NBN, NEK2, NEK7, NF1, NHP2, NKX2-1, NKX2-3, NOC3L, NOP10, NSMCE1, NSMCE2, NSMCE4A, P3H2, PAPSS1, PARP1, PARP3, PCNA, PIF1, PINX1, PKIB, PML, PNKP, POT1, PPP1R10, PRKCQ, PRKDC, PRRC2A, PSKH1, PTGES3, PXK, RAD50, RAD51, RAD51C, RAD51D, RAPGEF2, RECQL4, RFC1, RFWD3, RIF1, RNF168, RPA1, RPA2, RPA3, RUVBL1, RUVBL2, SAMD9L, SAMHD1, SENP7, SETBP1, SFTPB, SFTPD, SIRT6, SLC2A2, SLC34A2, SLC7A7, SLX1A, SLX4, SMARCAL1, SMC5, SMC6, SMG1, SMG5, SMG6, SMPD1, SP100, SPPL2C, SRC, STING1, STMN3, STN1, TCP1, TELO2, TEN1, TEP1, TERF1, TERF2, TERF2IP, TFIP11, TFPT, TGFB1, TLR3, TNKS, TNKS2, TOLLIP, TP53, TPRKB, TSC1, TSC2, TYMP, TYMS, UCHL5, UPF1, USB1, USP7, VSIG4, WRAP53, WRN, XRCC1, XRCC3, XRCC5, XRCC6, XRN1, YLPM1, YY1, ZBTB46, ZBTB48, ZMYM4, ZNF257, ZNF365, ZNF827, ZSCAN4
Column: 41431_2024_1772_MOESM1_ESM.docx-0-Gene

Paper: PMC12583455
